Paper: PMC11839637
Gene lists read by software from the paper's tables and supplementary files (Rummagene). Names were converted to human gene symbols, whatever the organism studied; row order is not kept.

Column: fimmu-16-1529847.nxml-Table_1-Targetmolecule
Genes (8): CCL18 CCL2 HAS2 IL6 ISG15 PDGFB POSTN TGFB1
